Paper: PMC9330553
Gene lists read by software from the paper's tables and supplementary files (Rummagene). Names were converted to human gene symbols, whatever the organism studied; row order is not kept.

Column: ijerph-19-09044.nxml--No
Caption: and finally, we formed 21 core research topics of the health technology research field (**Table 5**)  Core research topics information summaryC1C2C3C4C5C6C7C8C9C10C11C12C13C14C15C16C17C18C19C20C21
Genes (12): BBS9, C12orf57, C2, C3, C4A, C5, C6, C7, C9, PLAC8, SUPT20H, TBL1XR1
